Paper: PMC10356834
Source: Rummagene, which extracts columns of genes from supplementary tables. Genes are given as human symbols even where the study used another organism, and not in the table's order.

Column: 41467_2023_40045_MOESM4_ESM.xlsx-Supplementary_Data_1-Unnamed_3; 41467_2023_40045_MOESM6_ESM.xlsx-Figure_3_data-Figure_3_contact_fingerprint; 41467_2023_40045_MOESM6_ESM.xlsx-Supplementary_Figure_2_data-Unnamed_0; 41467_2023_40045_MOESM6_ESM.xlsx-Supplementary_Figure_3_data-Supplementary_Figure_3_A_and_B; 41467_2023_40045_MOESM6_ESM.xlsx-Supplementary_Figure_5_data-Unnamed_6
Caption: We considered a total of 362 3D experimental GPCR-G-protein complexes, comprising **1**  Supplementary Data 1-5
Genes (108): CHRM2 CX3CR1 GLP1R RHO CALCR AVPR2 NPY2R S1PR5 CCKBR ADRB2 HTR1D GIPR ADRB3 GALR1 HTR5A ADRB1 OPRL1 GPR52 ADORA2B CCR3 ADORA2A GPR139 ADGRG1 CHRM1 FPR2 GALR2 GABBR2 GPR88 GCGR OPRK1 GRM2 FZD7 PTGER4 HTR1E CCR2 DRD2 OPRD1 MC1R HCRTR2 TSHR MRGPRD ADORA1 CHRM4 MC2R MTNR1A CCR1 CRHR1 GLP2R VIPR2 MTNR1B LTB4R APLNR HTR6 GHSR GPR183 NPY1R SCTR DRD1 HTR1A CCR6 ADCYAP1R1 BDKRB2 PTGER3 NPY4R HRH1 CRHR2 MRGPRX2 FPR1 MC4R GPR17 GPBAR1 NTSR1 ADGRD1 CCR5 ADGRG5 ADGRG2 SSTR4 HTR1B ADGRG4 SMO GHRHR HTR7 S1PR1 PTH2R CNR2 OPRM1 ADGRF1 VIPR1 PTGER2 PTH1R HTR4 CNR1 LPAR1 CALCRL S1PR3 CXCR2 GRM4 SSTR2 HTR1F GPR119 ADRA2A DRD3 TACR1 CCKAR ADGRG3 S1PR2 ADGRL3 ADRA2B

Column: 41467_2023_40045_MOESM4_ESM.xlsx-Supplementary_Data_1-Unnamed_7; 41467_2023_40045_MOESM6_ESM.xlsx-Figure_1_data-Unnamed_1; 41467_2023_40045_MOESM6_ESM.xlsx-Figure_3_data-Unnamed_4; 41467_2023_40045_MOESM6_ESM.xlsx-Figure_6_data-Unnamed_4; 41467_2023_40045_MOESM6_ESM.xlsx-Figure_6_data-Unnamed_7; and 4 more
Caption: We considered a total of 362 3D experimental GPCR-G-protein complexes, comprising **1**  Supplementary Data 1-5
Genes (9): GNA11 GNAT1 GNAS GNA13 GNAI1 GNAI2 GNAO1 GNAQ GNAI3

Column: 41467_2023_40045_MOESM4_ESM.xlsx-Supplementary_Data_5-Unnamed_1
Caption: We considered a total of 362 3D experimental GPCR-G-protein complexes, comprising **1**  Supplementary Data 1-5
Genes (12): GNA12 GNAS GNA11 GNA13 GNAZ GNAL GNAQ GNA15 GNAI2 GNAI1 GNAO1 GNA14

Column: 41467_2023_40045_MOESM6_ESM.xlsx-Figure_4_data-Unnamed_22; 41467_2023_40045_MOESM6_ESM.xlsx-Figure_7_data-Unnamed_27
Genes (43): MC4R ADGRG5 GPBAR1 GPR52 VIPR1 ADRB3 ADCYAP1R1 PTH2R GLP1R GHRHR GPR119 ADGRD1 AVPR2 ADRB2 ADGRG2 CALCR GIPR VIPR2 TSHR TACR1 ADORA2B HTR6 CRHR1 ADGRF1 GLP2R MC2R ADORA2A GCGR HTR7 CRHR2 HTR4 FZD7 MC1R PTH1R GALR2 ADRB1 PTGER4 SCTR CALCRL ADGRG4 PTGER2 CCKAR DRD1

Column: 41467_2023_40045_MOESM6_ESM.xlsx-Figure_4_data-Figure_4D_GPCR-Gprotein_pairs_CONTACT_Gio
Genes (65): CCKAR ADRA2B CCR5 SSTR2 ADGRL3 GHSR CCR2 DRD3 HCRTR2 ADGRG3 OPRD1 MTNR1A GABBR2 MRGPRX2 HTR5A GRM2 HTR4 HTR1D FPR2 SMO MTNR1B CNR2 OPRL1 NTSR1 PTGER3 HTR1A GCGR CHRM2 GPR139 GRM4 S1PR5 CXCR2 APLNR MRGPRD LPAR1 ADORA1 GPR183 GPR17 NPY1R FPR1 GALR1 HTR1E CNR1 S1PR3 HTR1F OPRK1 HTR1B CCR6 CCKBR CCR1 RHO CCR3 DRD2 ADRB1 S1PR1 GPR88 CHRM4 CX3CR1 LTB4R NPY2R ADGRF1 OPRM1 NPY4R SSTR4 ADRA2A

Column: 41467_2023_40045_MOESM6_ESM.xlsx-Figure_4_data-Unnamed_45
Genes (5): GNAT1 GNAI3 GNAO1 GNAI2 GNAI1

Column: 41467_2023_40045_MOESM6_ESM.xlsx-Figure_6_data-Unnamed_3
Genes (107): FPR2 SSTR2 GALR2 ADGRL3 RHO HTR4 GPBAR1 HTR1F GPR183 SMO OPRL1 GHRHR PTGER3 CCR2 VIPR1 CRHR2 LTB4R CHRM2 CCR5 GPR17 MC4R CCR1 ADRB3 AVPR2 S1PR3 GALR1 HTR1B MRGPRD GRM2 OPRD1 GPR52 CCR3 PTGER2 CXCR2 HTR5A S1PR2 HRH1 S1PR5 NPY4R PTH1R ADGRD1 TSHR SCTR TACR1 ADGRG4 CCKBR GLP1R ADORA1 OPRM1 APLNR DRD3 DRD1 LPAR1 ADRA2B ADGRG5 PTGER4 HTR1D CX3CR1 MC2R ADGRG3 SSTR4 ADGRF1 GPR88 NPY2R MTNR1B ADRB1 GPR119 ADCYAP1R1 MRGPRX2 ADRB2 BDKRB2 GHSR CNR2 S1PR1 NTSR1 ADGRG1 GCGR DRD2 FZD7 ADORA2A HCRTR2 HTR7 HTR1E ADRA2A CHRM4 FPR1 PTH2R VIPR2 CNR1 GRM4 CCKAR CRHR1 NPY1R GLP2R MC1R GIPR MTNR1A HTR6 HTR1A GPR139 GABBR2 OPRK1 CALCR CCR6 CHRM1 ADGRG2 CALCRL

Column: 41467_2023_40045_MOESM6_ESM.xlsx-Figure_6_data-Unnamed_6
Genes (107): HTR1E GHSR S1PR2 GIPR ADGRD1 DRD1 GABBR2 GCGR GALR2 ADGRG5 CXCR2 GPR17 PTGER2 CRHR2 HTR1A CCR2 SMO ADORA1 ADGRG3 BDKRB2 AVPR2 NTSR1 CCR6 OPRK1 CALCR HTR5A SSTR4 ADORA2B GPR183 GPR88 CHRM2 OPRD1 CNR1 S1PR1 CCR1 MC4R NPY2R ADCYAP1R1 CNR2 ADGRF1 ADRA2B GLP2R CHRM1 FPR2 MRGPRD GPR119 MRGPRX2 GPR139 PTGER3 GPR52 FZD7 ADGRG2 CALCRL ADORA2A OPRL1 ADRB1 S1PR5 ADGRL3 MTNR1A CRHR1 SSTR2 LTB4R S1PR3 DRD3 HTR1B CHRM4 NPY1R FPR1 CCR3 ADRB3 HTR6 TSHR APLNR GRM2 ADGRG4 CCKBR NPY4R HCRTR2 GHRHR HTR1F GRM4 SCTR RHO HTR4 TACR1 LPAR1 ADRA2A HRH1 VIPR1 CCR5 GLP1R ADGRG1 PTH2R MC1R VIPR2 MC2R CX3CR1 OPRM1 MTNR1B CCKAR GALR1 HTR7 GPBAR1 HTR1D DRD2 PTH1R PTGER4

Column: 41467_2023_40045_MOESM6_ESM.xlsx-Figure_7_data-Unnamed_7; 41467_2023_40045_MOESM6_ESM.xlsx-Supplementary_Figure_7_data-Unnamed_3
Genes (101): DRD2 GPR119 ADGRF1 HTR1B GCGR ADRB2 MTNR1B NPY4R NPY1R CCR2 NPY2R GALR2 OPRM1 NTSR1 CCKBR ADRA2A CCR6 GHRHR CCR5 GPR17 ADRA2B PTGER3 HTR6 MC2R PTGER4 CNR1 GHSR GIPR ADGRG2 CALCR RHO OPRK1 CRHR1 PTGER2 CX3CR1 ADRB3 HTR7 CALCRL SSTR2 PTH1R APLNR SCTR HTR1D CHRM4 MRGPRD S1PR3 CRHR2 GABBR2 ADGRL3 GPBAR1 GPR52 GRM4 CXCR2 PTH2R ADGRD1 SMO MC4R ADGRG4 AVPR2 TSHR GPR139 MTNR1A HCRTR2 GPR88 GALR1 VIPR1 ADORA2A ADGRG5 MC1R CCR3 GLP2R HTR5A ADRB1 MRGPRX2 FPR1 ADGRG3 LTB4R OPRD1 ADCYAP1R1 GLP1R DRD1 S1PR1 CHRM2 HTR1E FPR2 GPR183 S1PR5 CNR2 TACR1 CCKAR SSTR4 GRM2 LPAR1 HTR1A CCR1 ADORA1 HTR1F FZD7 HTR4 DRD3 VIPR2

Column: 41467_2023_40045_MOESM6_ESM.xlsx-Figure_7_data-Unnamed_8; 41467_2023_40045_MOESM6_ESM.xlsx-Figure_7_data-Unnamed_11; 41467_2023_40045_MOESM6_ESM.xlsx-Figure_8_data-Unnamed_6; 41467_2023_40045_MOESM6_ESM.xlsx-Supplementary_Figure_7_data-Unnamed_4; 41467_2023_40045_MOESM6_ESM.xlsx-Supplementary_Figure_7_data-Unnamed_7; and 2 more
Genes (6): GNAI2 GNAS GNAI1 GNAT1 GNAI3 GNAO1

Column: 41467_2023_40045_MOESM6_ESM.xlsx-Figure_7_data-Unnamed_10; 41467_2023_40045_MOESM6_ESM.xlsx-Supplementary_Figure_7_data-Unnamed_6
Genes (102): NTSR1 CHRM2 HTR4 OPRD1 ADGRG4 NPY1R LPAR1 MC2R VIPR1 ADGRG5 CRHR2 CCKBR ADRA2A SSTR2 ADORA1 HTR1F CCR5 DRD1 FZD7 GALR1 CALCRL PTH1R CNR1 CCR6 HTR7 TACR1 S1PR1 SCTR PTGER2 SMO CCR3 GPBAR1 GPR52 CXCR2 HTR1E MTNR1A RHO ADRB3 HTR6 GIPR GPR17 S1PR3 AVPR2 GCGR NPY4R GPR119 LTB4R MC4R MRGPRD ADORA2B MRGPRX2 PTGER3 TSHR VIPR2 CALCR CCKAR MC1R ADGRD1 DRD3 FPR2 HTR1B CHRM4 PTH2R ADRA2B ADGRG2 CCR1 OPRM1 GPR139 OPRL1 GLP2R S1PR5 MTNR1B GALR2 GHRHR ADORA2A CCR2 HTR1D APLNR GABBR2 SSTR4 ADGRF1 CNR2 PTGER4 OPRK1 GRM4 GRM2 CX3CR1 ADCYAP1R1 ADRB1 NPY2R GHSR GPR183 HCRTR2 FPR1 CRHR1 GLP1R ADGRG3 DRD2 HTR5A GPR88 ADGRL3 HTR1A

Column: 41467_2023_40045_MOESM6_ESM.xlsx-Figure_7_data-Unnamed_24
Genes (42): ADGRD1 ADGRF1 GLP2R CALCRL MC2R GLP1R AVPR2 TACR1 DRD1 GIPR VIPR1 TSHR GCGR ADORA2B HTR7 CRHR2 HTR4 GPBAR1 CCKAR CALCR ADGRG4 SCTR GPR119 PTGER4 ADORA2A PTH1R FZD7 PTH2R GPR52 HTR6 ADCYAP1R1 GALR2 ADRB2 ADGRG2 ADGRG5 ADRB3 MC4R MC1R CRHR1 VIPR2 GHRHR PTGER2

Column: 41467_2023_40045_MOESM6_ESM.xlsx-Figure_8_data-Unnamed_2; 41467_2023_40045_MOESM6_ESM.xlsx-Supplementary_Figure_7_data-Unnamed_20
Genes (103): PTH1R CHRM2 FPR1 MC1R MRGPRD CXCR2 SSTR2 GALR1 ADRB1 ADRB3 CCR2 NPY1R S1PR5 CALCRL ADCYAP1R1 NTSR1 NPY2R LPAR1 MTNR1A ADRA2A VIPR2 GLP1R HTR6 SSTR4 HTR1D DRD3 ADGRL3 GPR88 GPR52 ADGRG4 GALR2 GCGR GPBAR1 DRD2 ADORA2B SCTR HTR1A AVPR2 GPR139 GPR17 DRD1 CNR2 HCRTR2 OPRK1 S1PR3 GPR119 CCR5 FPR2 GABBR2 S1PR1 CNR1 CRHR2 APLNR GHSR CALCR GRM4 VIPR1 CCR6 CCKAR NPY4R SMO HTR1E MTNR1B PTGER4 TSHR HTR7 ADGRF1 HTR5A MC4R TACR1 GPR183 OPRD1 HTR1B HTR1F ADORA2A GRM2 OPRL1 ADORA1 ADGRD1 CHRM4 PTGER2 HTR4 CCR3 OPRM1 LTB4R GHRHR GLP2R ADRA2B MRGPRX2 CCKBR RHO ADGRG5 PTGER3 MC2R PTH2R ADGRG3 FZD7 CCR1 ADRB2 GIPR ADGRG2 CRHR1 CX3CR1

Column: 41467_2023_40045_MOESM6_ESM.xlsx-Figure_9_data-Figure_9A-D_Quality_metrics_of_AF_models_of_experimental_structures
Genes (195): DRD2 ADRA1A GPR119 GALR3 HRH2 LPAR2 LPAR3 NPBWR1 MTNR1B DRD5 P2RY2 P2RY14 ADGRD1 C5AR1 ADORA2A TSHR ADORA2B ADGRG5 LPAR6 HTR1A CHRM4 HCAR2 HTR6 GHSR F2R ADRB1 DRD4 GPR55 PTH1R P2RY13 CHRM5 EDNRA S1PR2 GIPR SSTR3 MRGPRX1 GALR2 GPR183 ADGRG1 GPR34 OPRD1 HTR4 GPR65 EDNRB FPR1 CYSLTR2 AVPR1A GABBR2 PTGIR OPRK1 SSTR2 PTGER4 SMO PTGER2 LTB4R2 GRM2 P2RY1 NPFFR2 NPY2R ADGRF1 CRHR2 AVPR1B NMUR2 GLP2R HTR2C AVPR2 TACR3 HTR1E GRM6 CALCR MRGPRD MC3R ADGRL3 TRHR CCR3 NMUR1 CCKAR GHRHR VIPR1 S1PR5 DRD1 LPAR1 HRH3 GPR84 CXCR5 S1PR1 CXCR2 CRHR1 HTR7 HCAR3 ADRB3 ADGRG3 LPAR4 NPFFR1 HTR1B CCR5 TBXA2R CNR1 KISS1R CALCRL S1PR3 SSTR1 NPY4R ADRA1B MC1R OXGR1 HRH1 NMBR VIPR2 ADCYAP1R1 CCR6 HTR2A MCHR1 CXCR4 NPY5R ADRA2B HCRTR2 GLP1R AGTR1 APLNR PTGER1 CCR2 HTR1D MC2R GPR68 HTR2B F2RL1 GNRHR P2RY4 GPR139 OXTR PTGFR SSTR4 MC4R CX3CR1 MTNR1A GPR88 GRM4 RHO ADRA2C PTGDR HRH4 GALR1 NPY1R GPR4 BDKRB1 PTAFR TACR2 CYSLTR1 TACR1 HTR5A GPR17 GPR39 ADORA1 LTB4R ADGRG2 GRM8 FFAR1 FPR2 CNR2 GCGR PTH2R OPRL1 FFAR3 UTS2R FFAR2 SSTR5 GPR52 ADRA1D MLNR GPBAR1 MC5R GRPR FZD7 ADRA2A OPRM1 NTSR1 ADRB2 ADGRG4 HCRTR1 SCTR CCKBR ADORA3 CHRM3 HTR1F MCHR2 DRD3 FFAR4 CHRM1 CHRM2 MRGPRX2 P2RY11 BDKRB2 PTGER3 CCR1

Column: 41467_2023_40045_MOESM6_ESM.xlsx-Supplementary_Figure_5_data-Unnamed_3
Genes (93): GPR52 GPR88 MC4R GRM4 CHRM4 CCKAR PTH2R NPY4R CCR2 MRGPRD CHRM1 ADCYAP1R1 HTR1B HTR4 OPRL1 MTNR1B SCTR GLP1R TSHR AVPR2 ADORA2A MC1R PTH1R CHRM2 LTB4R ADGRD1 DRD3 DRD1 GHRHR GRM2 SSTR4 S1PR1 CRHR1 HRH1 OPRM1 GPR17 ADGRL3 LPAR1 MTNR1A CX3CR1 OPRD1 VIPR2 HTR7 CCR3 TACR1 ADGRG1 CALCRL CXCR2 MC2R HTR6 ADGRG5 ADRA2A NPY2R FPR1 OPRK1 CCR6 GABBR2 ADRB2 CCR1 PTGER4 ADRA2B ADGRG2 GCGR SSTR2 S1PR2 ADRB1 GPR119 GHSR DRD2 CCKBR PTGER2 GIPR FPR2 NTSR1 ADORA2B SMO FZD7 APLNR ADRB3 GALR2 HCRTR2 ADGRG3 GALR1 NPY1R CALCR BDKRB2 ADORA1 RHO MRGPRX2 HTR1A CCR5 VIPR1 GPBAR1

Column: 41467_2023_40045_MOESM6_ESM.xlsx-Supplementary_Figure_6_data-Unnamed_3; 41467_2023_40045_MOESM6_ESM.xlsx-Supplementary_Figure_8_data-Unnamed_3
Genes (74): SSTR4 FPR1 HTR1B CCR1 HTR1E DRD2 NPY1R HTR7 ADRA2A CHRM2 DRD3 NTSR1 MTNR1A S1PR1 CCKAR S1PR3 NPY4R CCKBR DRD1 MRGPRX2 GPR119 LPAR1 ADRA2B CCR2 GALR1 HTR1A TACR1 CHRM4 FPR2 HTR6 PTGER2 CCR3 CNR2 GPR139 OPRD1 GALR2 MRGPRD CNR1 GPR183 MC4R GPR17 PTGER3 OPRM1 HTR5A ADORA2A GPR88 S1PR5 ADRB1 SSTR2 HTR1F ADRB3 PTGER4 CXCR2 AVPR2 NPY2R RHO OPRK1 CCR5 HTR1D ADORA1 LTB4R GPR52 MC1R HTR4 MTNR1B GPBAR1 TSHR HCRTR2 MC2R CCR6 GHSR CX3CR1 ADRB2 APLNR

Column: 41467_2023_40045_MOESM6_ESM.xlsx-Supplementary_Figure_6_data-Unnamed_4; 41467_2023_40045_MOESM6_ESM.xlsx-Supplementary_Figure_6_data-Unnamed_7; 41467_2023_40045_MOESM6_ESM.xlsx-Supplementary_Figure_8_data-Unnamed_4; 41467_2023_40045_MOESM6_ESM.xlsx-Supplementary_Figure_8_data-Unnamed_7; 41467_2023_40045_MOESM6_ESM.xlsx-Supplementary_Figure_9_data-Unnamed_6
Genes (5): GNAT1 GNAI2 GNAS GNAO1 GNAI1

Column: 41467_2023_40045_MOESM6_ESM.xlsx-Supplementary_Figure_6_data-Unnamed_6; 41467_2023_40045_MOESM6_ESM.xlsx-Supplementary_Figure_8_data-Unnamed_6
Genes (75): TSHR ADRB3 ADORA1 CCR6 MTNR1B HTR5A CCR3 GPBAR1 GALR2 HTR1E GALR1 CNR2 NPY4R GPR88 CCKAR ADRB1 PTGER4 GHSR CHRM2 DRD2 LPAR1 MC4R NTSR1 CX3CR1 OPRD1 GPR119 HTR7 CCKBR S1PR1 CHRM4 ADORA2B TACR1 HTR1B OPRL1 DRD3 AVPR2 HTR4 PTGER2 CCR5 CCR2 MTNR1A NPY2R ADRA2A MC1R MRGPRD RHO FPR2 HTR1F APLNR MC2R NPY1R OPRM1 CXCR2 SSTR4 S1PR5 ADRA2B SSTR2 S1PR3 PTGER3 MRGPRX2 HCRTR2 HTR1A CNR1 CCR1 HTR6 FPR1 LTB4R GPR17 OPRK1 DRD1 HTR1D GPR183 ADORA2A GPR139 GPR52

Column: 41467_2023_40045_MOESM6_ESM.xlsx-Supplementary_Figure_7_data-Unnamed_17
Genes (102): CHRM2 MRGPRD OPRK1 CALCRL ADORA2A CX3CR1 NPY2R APLNR OPRM1 PTGER2 FPR1 VIPR2 CCR3 ADORA1 GALR1 S1PR5 LPAR1 FZD7 GLP1R ADGRG4 SSTR4 RHO GPBAR1 GPR139 ADRB2 ADRA2A ADRB3 ADCYAP1R1 NPY1R CNR2 HTR4 DRD2 PTH2R GPR119 TSHR MTNR1B ADGRD1 MC4R MC2R GALR2 CCKAR SSTR2 PTH1R MC1R GLP2R ADGRL3 GABBR2 HTR5A MRGPRX2 DRD1 HCRTR2 CNR1 CCR2 ADRA2B CCR1 ADGRG2 ADGRF1 CRHR1 FPR2 ADGRG5 HTR1E HTR1A HTR6 S1PR3 ADRB1 GPR88 PTGER3 HTR7 CCKBR OPRD1 NTSR1 CXCR2 CHRM4 MTNR1A VIPR1 GRM4 GPR52 DRD3 GPR183 GHRHR CCR6 HTR1B SMO NPY4R CALCR GRM2 GPR17 ADGRG3 PTGER4 CCR5 GCGR HTR1F GIPR HTR1D TACR1 ADORA2B GHSR AVPR2 SCTR S1PR1 CRHR2 LTB4R

Column: 41467_2023_40045_MOESM6_ESM.xlsx-Supplementary_Figure_9_data-Unnamed_2
Genes (76): LTB4R CCR5 NPY1R FPR1 HTR5A MC4R GPR88 MTNR1A CXCR2 ADRA2B GPR52 HTR1B CHRM4 NPY4R S1PR3 S1PR1 S1PR5 ADRB1 PTGER3 LPAR1 MRGPRX2 TSHR GPR119 GALR1 CCR1 CNR2 PTGER2 GPR17 SSTR2 HTR1E ADORA2A ADRA2A CX3CR1 CHRM2 OPRD1 MRGPRD CCR2 CCR6 NPY2R MC1R DRD1 MC2R TACR1 ADRB3 ADRB2 OPRK1 SSTR4 AVPR2 ADORA2B CNR1 HTR7 GHSR HTR1D GPR183 MTNR1B HTR6 APLNR DRD2 OPRM1 HTR4 DRD3 CCR3 ADORA1 NTSR1 GALR2 GPR139 HTR1F HTR1A GPBAR1 FPR2 RHO OPRL1 HCRTR2 CCKAR PTGER4 CCKBR
